Paper: PMC8869500
Source: Rummagene, which extracts columns of genes from supplementary tables. Genes are given as human symbols even where the study used another organism, and not in the table's order.

Column: Table_8.XLSX-Sheet1-Category_1_SFARI_ASD_Genes_114_no_zebrafish_ortholog
Caption: are allowed but are only displayed once. All reviewed transcription factors are available in **Supplementary Table 8**  SFARI category 1–2 ASD genes and reviewed UniProt transcription factors, related to Figures 5, 6, and methods  Click here for additional data file
Genes (110): RELN ZNF292 SETBP1 KDM3B DYNC1H1 GNAI1 NRXN3 PTK7 NCOA1 SMARCA4 CACNA2D3 RORB NRXN1 AFF2 TSHZ3 NCKAP1 SETD2 MYT1L GFAP GRIN2B RIMS1 SKI SCN8A WDFY3 EIF3G NLGN2 BAZ2B AUTS2 TM9SF4 VEZF1 KDM6B DSCAM GIGYF1 CORO1A BCKDK TRIO TRIM23 BRSK2 SYN1 HIVEP2 TCF7L2 KCNQ3 ELAVL3 CAPRIN1 ANK3 ZMYND8 CACNA1E PPP1R9B PAH PHF3 LDB1 MKX CSDE1 HECTD4 SHANK2 NR4A2 NUP155 NLGN4X KDM5C HRAS TAOK1 GABRB2 ASH1L NRXN2 TBR1 SON GABRB3 PTCHD1 CUL3 SPAST KMT2E CASZ1 ANK2 PHF2 PPP5C CASK FOXP2 UBR1 KANSL1 DIP2A NLGN3 CTNNB1 CREBBP SRCAP DPYSL2 AP2S1 TANC2 LRRC4C PAX5 MAP1A KIAA0232 RFX3 ATRX TBL1XR1 KMT5B GRIA2 HDLBP PHF12 SRPRA SATB1 CTCF DLG4 KDM5B TBCK TEK NR3C2 LZTR1 CELF4 KATNAL2 GIGYF2

Column: Table_8.XLSX-Sheet1-Category_2_SFARI_ASD_Genes_202_no_zebrafish_ortholog
Genes (186): EP400 USP45 LAMB1 VIL1 RAB43 MYH9 GGNBP2 OPHN1 ICA1 CPEB4 CIB2 CNTN6 ITGB3 CDH13 PLXNA4 CHMP1A CGNL1 HIVEP3 PRKCB GRIK2 CACNA1D UBN2 CACNB2 LEO1 SNX5 CHRNA7 GRIN1 DPP10 ASAP2 EMSY SAE1 SPARCL1 GRIP1 ZNF804A DDHD2 DLX3 CYFIP1 GRIA1 ANXA1 TAF6 SLC12A5 CUX1 GRIK5 OTUD7A ACHE CNR1 GABRG3 WWOX ADA AGO1 BICRA SLITRK5 CTNND2 CDC42BPB KCNJ10 ADCY3 APBB1 DIP2C CCT4 TRAPPC9 KCNS3 GALNT10 CTTNBP2 SHOX DENR MACROD2 CNTN5 DCC AKAP9 AHNAK CNTNAP3 ASTN2 PLXNB1 CEP135 SET PRICKLE1 NINL TBC1D31 LRP1 ELP4 AVPR1A CACNA1H KCNQ2 SLC38A10 UBE3C PRKN DLGAP1 FBN1 TRPM1 NUDCD2 ATP2B2 KDM4C ZMYND11 ROBO2 CNOT1 SORCS3 INTS6 FRG1 ERBIN SLC35B1 PHRF1 TRPC6 PER2 TAOK2 LMX1B PREX1 RBFOX1 KDM5A AMT UBR5 CLASP1 MYO5A ILF2 KAT2B EFR3A KIRREL3 SLC6A3 DLG2 PLCB1 CC2D1A SLC7A3 RAB2A SBF1 CEP41 QRICH1 CNTN4 USP15 AGO4 WDFY4 DOCK8 P2RX5 GPC4 P4HA2 BTAF1 DISC1 FGFR1 GPHN GRIN2A SRSF11 TNRC6B NUAK1 UNC79 OXTR MYH10 SCAF4 SMAD4 SPEN TMLHE ST8SIA2 PARD3B NCOR1 CNTNAP4 MFRP AGAP2 SEMA5A NFE2L3 GALNT8 MYO9B STXBP5 CCNG1 AMPD1 ATP10A KDM6A NLGN1 RALGAPB PON1 RBM27 SHANK1 ETFB HECW2 NAV2 JARID2 PAK2 DAPP1 KIF14 SLC7A5 AGO2 MET TET2 NEXMIF ZC3H4 ASPM GRID1 PHB1 PRKD2 PRICKLE2
